Paper: PMC3708584
Gene lists read by software from the paper's tables and supplementary files (Rummagene). Names were converted to human gene symbols, whatever the organism studied; row order is not kept.

Column: bjc2013307a.nxml--Gene_symbol
Caption: downregulated genes (n=87, 21.2±16.0; P=0.002; Figure 1B). Top 10 for each was shown in **Table 1**  Top 20 genes altered in wtMALT1HSC2 cellsUpregulatedJUP///KRT19LXNTFF1CXCR4SH3YL1SERPINA3TARP///TRBC2TBL1XTARPATP2A3DownregulatedCYBRD1PSMB8FABP4HOXD10SERPINB13FABP6SERPINB2TMPRSS11E///TMPRSS11E2PPP4R4BCL11A
Genes (17): ATP2A3, BCL11A, CXCR4, CYBRD1, FABP4, FABP6, HOXD10, LXN, PPP4R4, PSMB8, SERPINA3, SERPINB13, SERPINB2, SH3YL1, TARP, TBL1X, TFF1

Column: bjc2013307x4.xls-2933_GeneList_2fold-Gene_Symbol
Caption: Click here for additional data file
Genes (2099): A4GALT, AADAC, AAR2, AASDHPPT, AASS, ABAT, ABCA1, ABCA12, ABCB6, ABCB7, ABCC3, ABCC4, ABCG1, ABCG2, ABHD3, ABLIM1, ACAA2, ACACA, ACACB, ACKR3, ACO1, ACO2, ACOT13, ACOX1, ACOX3, ACP1, ACP6, ACSL4, ACSS3, ACTN1, ACTR5, ADA, ADAM12, ADAM9, ADAMTS1, ADARB1, ADCY7, ADCY9, ADGRL1, ADGRL2, ADIRF, ADK, ADM, ADORA2B, ADRB2, AFAP1, AGPAT5, AGPS, AGR2, AGTR1, AHNAK, AHNAK2, AHR, AKAP12, AKIP1, AKR1B1, AKR1C1, AKR1C2, AKR1C3, AKT1, AKT3, AKTIP, ALCAM, ALDH1A3, ALDH1B1, ALDH2, ALDH3B2, ALDH4A1, ALDH5A1, ALDH6A1, ALG9, ALOX15, AMACR, AMDHD2, AMMECR1, AMOTL2, AMPD3, ANK1, ANK3, ANKH, ANKRD36B, ANKRD49, ANKRD6, ANKRD7, ANO1, ANTKMT, ANXA1, ANXA10, ANXA3, ANXA6, ANXA9, AOPEP, AOX1, AP1S1, AP1S2, AP2B1, APAF1, APBB2, APOBEC3B, APOBEC3C, APP, APPBP2, AR, ARAP2, ARAP3, ARHGAP12, ARHGAP29, ARHGAP44, ARHGDIB, ARHGEF10, ARHGEF10L, ARHGEF18, ARHGEF26, ARHGEF9, ARID5B, ARL14, ARL4C, ARL4D, ARL6IP5, ARMC9, ARMCX1, ARPP19, ARSJ, ARTN, ASB13, ASB6, ASB9, ASMTL, ASPH, ASRGL1, ASS1, ASTN2, ASXL1, ATAD2B, ATF5, ATF6, ATF7IP, ATM, ATMIN, ATP10D, ATP13A3, ATP2A2, ATP2A3, ATP2C1, ATP2C2, ATP5MC2, ATP5ME, ATP6AP1, ATP6V0D1, ATP6V0E2, ATP6V1H, ATP7B, ATP9A, ATR, ATRN, ATRX, ATXN1, ATXN7, AUTS2, AVL9, AXL, B3GALNT1, B4GALNT1, B4GALT5, B4GALT6, BACE2, BAG1, BAG2, BAG4, BAGE, BAMBI, BATF, BBLN, BBS4, BCAR3, BCAS1, BCAS2, BCAS3, BCKDHA, BCL10, BCL11A, BCL2, BCL2L11, BCL3, BCL6, BDH1, BDH2, BDKRB1, BDNF, BICD1, BICD2, BICRAL, BLCAP, BLMH, BLVRB, BLZF1, BMAL2, BMI1, BMP2, BMP7, BNC1, BOLA1, BOP1, BORA, BPTF, BRCA2, BRIP1, BRWD1, BSCL2, BSPRY, BTBD8, BTG2, BTG3, BUB1B, C11orf71, C14orf132, C1GALT1, C1R, C1RL, C1orf116, C1orf21, C1orf216, C1orf56, C21orf91, C2CD2, C2CD5, C3, C7orf25, CA12, CA2, CA4, CA5B, CAB39, CAB39L, CACNA1D, CACNB3, CACTIN, CADM1, CADPS2, CALD1, CAMSAP2, CAMTA1, CAPG, CAPN2, CAPRIN2, CARD10, CARD8, CARS1, CARS2, CASKIN2, CASP1, CASP3, CASP4, CASP8, CAST, CAV1, CAV2, CAVIN1, CAVIN3, CBFA2T3, CBLB, CBS, CBX6, CCDC121, CCDC186, CCDC69, CCDC88A, CCDC91, CCHCR1, CCL20, CCN1, CCN6, CCNA1, CCND2, CCNJL, CCPG1, CCT6A, CD151, CD302, CD44, CD59, CD82, CD83, CDC14B, CDC25C, CDC37L1, CDC42, CDC42EP3, CDC73, CDCA3, CDCA8, CDCP1, CDH1, CDH12, CDH2, CDH6, CDH8, CDK5, CDK6, CDKN1A, CDKN2A, CDKN2AIP, CDYL, CEACAM5, CEACAM6, CEBPA, CEMIP, CENPE, CENPF, CENPI, CENPU, CEP104, CEP15, CEP152, CEP162, CEP164, CEP170, CEP350, CEP57, CFH, CFLAR, CHMP4A, CHN1, CHORDC1, CHPT1, CHST11, CHST3, CILK1, CKB, CLCA2, CLCC1, CLCN3, CLCN4, CLDN3, CLDN4, CLDN7, CLEC2B, CLIC4, CLIP2, CLMN, CLN5, CLP1, CLSTN1, CLTC, CLU, CMAS, CNDP2, CNN2, CNN3, CNNM3, CNNM4, CNOT4, CNTN1, CNTRL, COA1, COASY, COCH, COL16A1, COL17A1, COL2A1, COL4A1, COL4A2, COL4A5, COL4A6, COL5A1, COL7A1, COMMD3, COMMD8, COMT, COPZ2, COQ10B, COTL1, COX5B, COX6C, CPA4, CPAP, CPE, CPNE1, CPNE3, CPS1, CPT1A, CPT2, CPVL, CRABP2, CREBBP, CREM, CRIM1, CRISPLD2, CRYBG3, CRYL1, CSAD, CSDE1, CSNK2A1, CSPG5, CSRP2, CST6, CSTF2T, CTAGE4, CTC1, CTDSPL, CTNNA1, CTNNAL1, CTNNBIP1, CTNND1, CTNND2, CTPS2, CTR9, CTSB, CTSC, CTSF, CTSH, CTSV, CTSZ, CUL5, CUTA, CXCL12, CXCL2, CXCL3, CXCL8, CXCR4, CYB561, CYB5A, CYB5R1, CYBA, CYBRD1, CYFIP2, CYLD, CYP1A1, CYP1B1, CYP24A1, CYP26B1, CYP27B1, CYP2J2, CYP39A1, CYP4B1, DAB2, DACH1, DACT1, DAPP1, DARS2, DBI, DBN1, DBT, DCBLD2, DCLK1, DCLRE1B, DCPH1, DCTD, DCTN3, DCTPP1, DCXR, DDAH2, DDR1, DDX10, DDX43, DDX52, DDX60, DENND1B, DENND2B, DENND2D, DENND4B, DEPTOR, DERA, DESI2, DGLUCY, DHCR24, DHCR7, DHRS11, DHTKD1, DHX35, DHX40, DIAPH2, DIP2C, DIPK1A, DIRAS2, DKK1, DKK3, DLAT, DLC1, DLG1, DLG3, DLX2, DLX4, DMC1, DMD, DMXL1, DMXL2, DNAJB4, DNAJC1, DNAJC12, DNAJC22, DNAJC3, DNASE2, DNM1L, DNMT3A, DNMT3B, DNPH1, DNTTIP2, DOCK1, DOCK5, DOCK9, DOP1B, DPM3, DPY19L1, DPYD, DPYSL3, DR1, DRAM1, DRAP1, DRC9, DSC2, DSC3, DSCAM, DSE, DSG2, DSG3, DST, DTNA, DTWD1, DUSP5, DUSP6, DUSP8, DXO, DYNC2H1, DYRK2, DZIP1, E2F6, ECH1, ECHDC2, ECHDC3, ECI1, EDNRA, EEF1A2, EEIG1, EFEMP1, EFHD1, EFHD2, EFNB1, EGFR, EGR1, EHD2, EHD3, EHF, EI24, EIF4B, EIF5A2, EIPR1, ELAPOR1, ELAVL2, ELF3, ELK3, ELL2, ELL3, ELOVL2, ELOVL4, EML1, EMP1, EMP2, ENC1, ENDOD1, ENDOG, ENPEP, ENPP1, ENSA, ENTPD1, ENTPD4, EP300, EPB41L4B, EPCAM, EPHA2, EPHA4, EPM2AIP1, EPN3, EPPK1, EPS8, EPS8L1, ERAP1, ERAP2, ERBB2, ERBB3, ERBB4, ERC1, ERC2, ERCC1, ERCC5, EREG, ERMP1, ERO1A, ERO1B, ERP29, ESR1, ESRP2, ETAA1, ETNK2, ETS1, ETS2, EVL, EXO5, EXPH5, EXT1, EXT2, EXTL3, EYA2, EZR, F12, F2R, F2RL1, F3, F8, FA2H, FABP4, FABP6, FAM111A, FAM13A, FAM171A1, FAM174B, FAM234B, FAM3C, FAM50B, FAM89B, FAM8A1, FAR2, FAS, FASN, FAT1, FAT2, FAT4, FBN2, FBP1, FBXL18, FBXL2, FBXO17, FBXO21, FBXO9, FECH, FER, FERMT1, FERRY3, FEZ1, FGD6, FGF13, FGF18, FGFBP1, FGFR1, FGFR2, FHL1, FHL2, FHOD1, FIG4, FILIP1L, FJX1, FKBP11, FKBP14, FKBP1A, FLI1, FLNA, FLNB, FLRT2, FLRT3, FLT3, FLVCR2, FNDC3B, FOSL1, FOXA1, FOXA2, FOXE1, FOXF2, FOXL2, FOXN3, FOXO1, FRG1, FRMD4B, FRYL, FSCN1, FST, FSTL1, FTH1, FTSJ1, FUCA1, FUT8, FXYD3, FXYD5, FYB1, FYN, FZD2, FZD6, FZD7, G6PD, GAA, GABARAPL1, GABPB1, GAD1, GADD45A, GAL, GALC, GALNS, GALNT14, GALNT2, GALNT6, GALT, GAREM1, GATA3, GATD3, GBP1, GCC2, GCH1, GCHFR, GCLC, GCNT1, GDAP2, GDF15, GDPD3, GFRA1, GGCX, GHR, GIT2, GJA1, GJB3, GJB5, GLIPR1, GLMN, GLRX, GLRX2, GLS, GM2A, GMCL1, GNA15, GNAI1, GNAI3, GNAS, GNB5, GNG11, GNG4, GOLGA2, GOLIM4, GOLM1, GOLPH3L, GPALPP1, GPATCH2, GPC1, GPC4, GPD1L, GPNMB, GPR153, GPR161, GPR87, GPRC5A, GPX1, GPX2, GPX3, GRAMD1C, GRAMD4, GRB10, GRB14, GREB1, GREM1, GRK5, GSDMD, GSDME, GSE1, GSR, GSTA4, GSTM2, GSTM3, GSTM4, GSTP1, GSTZ1, GTF2F2, GTF3A, GTPBP6, GUCY1A2, GULP1, GYG2, H1-1, H1-10, H2AC17, H2AC25, H2AJ, H2BC21, H2BC5, H4C11, HADH, HAGH, HAUS6, HBB, HBE1, HCAR3, HCLS1, HDAC9, HDDC2, HDHD3, HEATR6, HEG1, HERC4, HES1, HEY1, HFE, HIC2, HIGD2A, HIKESHI, HILPDA, HIPK1, HIPK3, HJURP, HLA-DRB1, HLA-E, HMGA2, HMGCS1, HMGN1, HMGN5, HMMR, HNMT, HOMER3, HOOK1, HOPX, HOXA1, HOXA10, HOXA11, HOXB6, HOXC10, HOXD10, HOXD11, HPCAL1, HPS1, HPSE, HRAS, HRH1, HRK, HS1BP3, HS3ST1, HS3ST3A1, HSBP1, HSD17B10, HSD17B11, HSD17B12, HSF2BP, HSPA13, HSPB1, HSPB8, HSPBAP1, HTR2C, HTT, ICA1, ICAM2, ICAM3, ICMT, ID1, ID2, ID4, IDH1, IDH2, IDI1, IER5, IFI16, IFI30, IFI44, IFIT1, IFIT2, IFIT5, IFITM1, IFNGR2, IFT122, IFT46, IFT52, IGF2BP2, IGF2BP3, IGFBP2, IGFBP3, IGFBP5, IGFBP6, IGFBP7, IGFLR1, IGSF3, IL11, IL13RA2, IL17RB, IL18, IL1A, IL1B, IL1R2, IL1RAP, IL4R, IL6R, IL6ST, ILRUN, IMP4, IMPA1, IMPA2, ING2, INHA, INHBA, INHBB, INPP1, INPP4B, INSIG1, IPO5, IPO7, IPPK, IQGAP1, IQSEC1, IRX4, IRX5, ISG20, ISOC1, ITCH, ITGA2, ITGA3, ITGA6, ITGB4, ITGB5, ITGB6, ITPR1, ITPRID2, ITSN2, IVD, JADE1, JAG1, JAG2, JRKL, JTB, JUNB, JUND, KANK1, KAT8, KCNJ15, KCNJ3, KCNJ8, KCNN4, KCNS3, KCTD12, KCTD13, KCTD3, KDM4C, KDSR, KHK, KIAA0232, KIAA0513, KIAA1549L, KIF18A, KIF20B, KIF4A, KIF5C, KIFAP3, KIZ, KLF11, KLF4, KLF5, KLF7, KLF9, KLHL21, KLHL9, KLK10, KLK5, KMO, KRT14, KRT15, KRT17, KRT18, KRT5, KRT6A, KRT6B, KRT7, KRT8, KRT9, KYNU, L1CAM, LAGE3, LAMA2, LAMA3, LAMB1, LAMB3, LAMC2, LANCL2, LAPTM4B, LAPTM5, LBH, LCMT2, LCP1, LDAF1, LDHB, LDLR, LDLRAD4, LEF1, LGALS1, LGALS3, LGALS3BP, LGTN, LHFPL2, LHFPL6, LHX6, LIG1, LIMA1, LIN7A, LLGL2, LMF1, LMNA, LOX, LPAR1, LPAR6, LPIN1, LPXN, LRIG1, LRP12, LRP2, LRP3, LRP4, LRP8, LRPAP1, LRRC1, LRRC14, LRRC49, LRRC8B, LRRC8D, LSS, LTBP1, LTBR, LUC7L, LXN, LY6G5C, LY96, LYN, LYPD3, LYRM1, LYSET, LYST, M6PR, MACIR, MACROD1, MACROH2A1, MADD, MAFB, MAFF, MAGEB2, MAGEF1, MAGEH1, MALL, MALT1, MAN1A1, MAN2A1, MAP3K4, MAP3K5, MAP3K8, MAP7, MAP7D3, MAP9, MAPK13, MAPK3, MAPK6, MAPKAPK2, MAPRE2, MAPT, MARCKS, MARCKSL1, MARK1, MATK, MB, MBD2, MBD5, MBNL2, MCCC1, MCCC2, MCOLN3, MCTP2, MDFIC, MDM2, ME1, ME2, MEAK7, MECOM, MED13, MED17, MEGF9, MELK, MEST, MET, METRN, MEX3C, MFAP3L, MFN2, MGAT1, MGAT4A, MGMT, MGP, MICA, MICAL2, MICAL3, MICALL1, MICB, MID1, MINDY2, MITF, MKI67, MLLT3, MLPH, MLYCD, MMD, MMP1, MMP10, MMP13, MMP14, MMP16, MMP2, MMP9, MN1, MNS1, MNX1, MOAP1, MOB3B, MORC4, MPDU1, MPG, MPPED2, MPRIP, MPV17, MPZL2, MRE11, MREG, MRM3, MRPL9, MRPS14, MRPS17, MRPS18B, MRPS31, MRPS34, MSANTD2, MSMB, MSN, MSRB1, MSRB2, MST1R, MSX2, MT1E, MT1G, MTAP, MTARC1, MTARC2, MTCL1, MTCL2, MTF2, MTHFD2L, MTMR12, MTMR2, MTMR4, MTMR6, MTRF1, MVB12B, MVP, MXD4, MXRA5, MXRA7, MYB, MYBL1, MYBL2, MYH14, MYH9, MYLIP, MYO10, MYO1B, MYO1E, MYO5C, MYO6, MYO9B, MYOF, MZT2B, NAAA, NAB1, NACC2, NAIP, NAP1L2, NAP1L3, NAV2, NAV3, NBEA, NBL1, NCAPD2, NCOA1, NCOA3, NDC80, NDE1, NDRG1, NDST4, NDUFB2, NEBL, NECTIN3, NEDD4L, NEFL, NEK1, NEK2, NEK9, NEO1, NEU1, NF1, NFATC1, NGLY1, NHERF1, NHLH2, NHP2, NIBAN1, NINJ1, NIPAL3, NIPSNAP1, NIPSNAP2, NKAPD1, NME3, NME7, NMI, NMRK1, NMT2, NMU, NNT, NOL3, NOP56, NOSIP, NOTCH2, NPAT, NPC2, NPDC1, NPEPL1, NPEPPS, NPHP4, NPRL2, NPRL3, NPTX1, NPTXR, NQO1, NQO2, NR1D2, NR2F2, NR4A2, NR5A2, NRAS, NRCAM, NREP, NRG1, NRIP3, NRXN3, NSG1, NSMAF, NT5E, NTAQ1, NTRK2, NUDT11, NUDT13, NUDT6, NUP210, NUP42, NUP62CL, NUP98, NXN, OARD1, OAS3, OAZ3, OBSL1, OCLN, ODC1, OGT, OLFM1, OLFML2A, OLR1, ONECUT1, OPN3, OPTN, ORC4, OSBPL1A, OSBPL3, OSGIN1, OSMR, OSR2, OSTF1, P2RX4, P2RY6, P3H2, P3H4, P4HA1, P4HA2, P4HTM, PACS2, PADI3, PAK1, PAK6, PAN2, PANX1, PAPSS1, PARD3, PARD6B, PARP11, PARP12, PARPBP, PARVA, PATZ1, PBX1, PBX2, PBX3, PCBD1, PCCB, PCDH7, PCDH8, PCDH9, PCDHA2, PCDHA6, PCDHB8, PCGF2, PCGF3, PCK2, PCLO, PCM1, PCOLCE2, PCP4, PCSK5, PDCD4, PDE4D, PDE8A, PDGFA, PDGFC, PDK3, PDLIM1, PDLIM2, PDLIM4, PDP1, PDPN, PDZD2, PDZRN3, PEA15, PEBP1, PEG10, PELI1, PER3, PEX11A, PEX11B, PEX14, PFDN4, PFKFB3, PFKL, PGCKA1, PGD, PHKG2, PHLDA1, PHLDB1, PHLPP2, PHTF1, PHYH, PI3, PI4K2A, PI4KB, PIBF1, PIERCE1, PIGF, PIGN, PIK3C2B, PIK3R1, PIK3R3, PIP4K2A, PIR, PISD, PITPNC1, PITX2, PJA1, PKIA, PKP1, PKP2, PKP3, PKP4, PLA2G4A, PLAAT2, PLAAT3, PLAC1, PLAG1, PLAU, PLAUR, PLCB1, PLCB4, PLCH1, PLCXD1, PLEK2, PLEKHA1, PLEKHA2, PLEKHA5, PLEKHF2, PLEKHO1, PLGRKT, PLIN2, PLP2, PLPP2, PLPP3, PLS3, PLSCR1, PLXNA1, PLXNA2, PLXND1, PMAIP1, PMEPA1, PMP22, PNRC1, PODXL, POFUT1, POGLUT2, POGZ, POLI, POLR1E, POLR1F, POLR2J, POLR3K, POMT1, PON2, POP1, POPDC3, PORCN, POU2F3, PPFIBP1, PPIA, PPM1D, PPM1H, PPP1R13L, PPP1R3C, PPP1R3D, PPP2R1B, PPP2R2B, PPP3CA, PPP4R1, PPP4R4, PRCP, PRDX2, PRDX6, PREP, PRKACB, PRKAR1A, PRKAR2B, PRKCA, PRKCI, PRKCQ, PRKD3, PRKX, PRLR, PRNP, PROCR, PRPF6, PRPH, PRPS1, PRR15L, PRR16, PRR7, PRRG1, PRRG4, PRSS23, PRUNE1, PSAT1, PSIP1, PSMA5, PSMB4, PSMB8, PSMB9, PSMD13, PSMD3, PSMD4, PSMD6, PSPH, PTGES, PTGS1, PTGS2, PTHLH, PTK6, PTN, PTP4A1, PTP4A2, PTPN13, PTPN18, PTPN2, PTPN21, PTPRA, PTPRE, PTPRZ1, PTS, PUDP, PUM3, PVALB, PVR, PXDC1, PXDN, PXN, PYCARD, PYCR1, PYGB, PYGL, PYGO1, PYROXD1, QKI, QPCT, QPRT, QSOX1, R3HCC1, RAB11FIP1, RAB13, RAB15, RAB17, RAB25, RAB26, RAB2A, RAB32, RAB33B, RAB36, RAB38, RAB4A, RAB9A, RABGAP1L, RABIF, RABL6, RAC2, RACK1, RAD51AP1, RAD51C, RADX, RAI2, RALGPS1, RAMP1, RANBP17, RANBP6, RANBP9, RANGAP1, RANGRF, RAP1GAP, RAP1GDS1, RAP2B, RAP2C, RAPGEF5, RASAL2, RASIP1, RASL11B, RB1CC1, RBBP4, RBFA, RBFOX2, RBL1, RBM41, RBM47, RBM7, RBMS1, RBMS2, RBP1, RBPMS, RCAN3, RCBTB2, RCL1, RDX, RECQL, REEP1, REEP5, REG1A, REPIN1, RERGL, RET, RETREG1, RETREG2, REXO2, RFX3, RFX5, RGL2, RGS16, RGS2, RGS20, RGS7, RHBDF1, RHOB, RHOBTB3, RHOF, RHOG, RHOH, RHOQ, RIGI, RIN1, RIN2, RIN3, RIOK3, RIPK4, RIPPLY3, RITA1, RLN2, RMDN1, RMND1, RMND5B, RNASET2, RND1, RNF103, RNF128, RNF139, RNF141, RNF41, RNF43, RNFT1, RNFT2, RNH1, RO60, ROBO1, ROGDI, RP2, RPP25, RPP40, RPRD1A, RPRM, RPS27L, RPS6, RPS6KA3, RPS6KB1, RRAGD, RRAS2, RRBP1, RRM1, RRP9, RSBN1, RTCA, RUNX1, RUSC1, RYR2, S100A11, S100A13, S100A14, S100A6, S100P, SACS, SAE1, SAMD4A, SAMD9, SAMHD1, SAP30BP, SAV1, SAYSD1, SCARB2, SCCPDH, SCEL, SCHIP1, SCRN3, SCUBE2, SDC2, SDCBP, SDHA, SDHAF3, SEC13, SEC22B, SEC23A, SEC61G, SECISBP2, SECTM1, SEL1L, SELENBP1, SELENOP, SELENOW, SEMA3A, SEMA3F, SEMA4C, SEMA5A, SEMA6A, SEPHS2, SERPINA3, SERPINB13, SERPINB2, SERPINB5, SERPINB7, SERPINB8, SERPINE1, SERPINE2, SERPINH1, SESN1, SETD1B, SETD5, SETD6, SETDB1, SETMAR, SFN, SFXN3, SGCB, SGCE, SGCG, SGK1, SGSH, SH2B1, SH2B2, SH2B3, SH2D3A, SH3BGR, SH3BP5, SH3PXD2A, SH3YL1, SHANK2, SHFL, SHPK, SHROOM2, SHTN1, SIDT1, SIDT2, SIGMAR1, SIK1, SIK2, SINHCAF, SIRPA, SKA1, SLC11A2, SLC12A2, SLC12A5, SLC12A7, SLC16A1, SLC16A2, SLC16A4, SLC16A6, SLC19A2, SLC1A3, SLC1A4, SLC23A2, SLC24A3, SLC25A1, SLC25A10, SLC25A12, SLC25A37, SLC25A6, SLC27A2, SLC27A5, SLC27A6, SLC29A2, SLC2A1, SLC2A10, SLC31A2, SLC35A1, SLC35F2, SLC35G2, SLC36A1, SLC39A14, SLC39A6, SLC39A8, SLC4A8, SLC50A1, SLC5A6, SLC6A14, SLC6A6, SLC7A11, SLC7A8, SLCO4C1, SLIT1, SLIT2, SLPI, SMAD3, SMAD4, SMARCA1, SMARCA2, SMARCD2, SMC4, SMC5, SMN1, SNAI2, SNAP23, SNAPC1, SNAPC3, SNAPC5, SNCA, SNRNP25, SNRNP27, SNUPN, SNX16, SNX19, SOBP, SOCS2, SORL1, SORT1, SOX11, SOX15, SOX4, SOX9, SP100, SP110, SPAG16, SPAG7, SPARC, SPART, SPATA2L, SPCS3, SPDEF, SPDL1, SPRR1A, SPRR1B, SPRY2, SPSB1, SPTSSA, SQLE, SQOR, SRBD1, SRGAP2, SRP54, SRPX, SRPX2, SRSF8, SSBP2, ST3GAL1, ST3GAL5, ST6GALNAC2, ST6GALNAC5, ST7, STAC, STAT6, STAU2, STC1, STEAP1, STIM1, STK17A, STK24, STK38L, STK4, STS, STUB1, STX6, SULT1A1, SULT1A2, SULT2B1, SUOX, SURF1, SUSD4, SUSD5, SWAP70, SYBU, SYCP2, SYNGR1, SYNGR2, SYNGR3, SYNJ2, SYNM, SYNPO, SYT1, SYT17, SYTL2, TACO1, TADA3, TAF11, TAF1D, TANC2, TANK, TAP2, TAPBPL, TARP, TASOR, TATDN2, TAX1BP3, TBC1D19, TBC1D2, TBC1D30, TBC1D4, TBC1D8B, TBC1D9, TBK1, TBL1X, TBL1XR1, TBX2, TBX3, TCEA2, TCEAL9, TCF12, TCF25, TCF4, TCP11L1, TDRD3, TDRKH, TEAD1, TEAD4, TECPR2, TENT5C, TERF1, TES, TESC, TET3, TFAP2C, TFCP2, TFDP1, TFF1, TFF3, TFPI, TFPI2, TFR2, TGFA, TGFB2, TGFBI, TGFBR2, TGS1, THAP11, THBD, THBS1, THNSL1, THOC6, THOC7, TICAM1, TIMM10, TIMM10B, TIMP1, TIMP3, TINAGL1, TIPARP, TJP2, TJP3, TK2, TLCD3A, TLE2, TLE3, TLE4, TLK2, TLL2, TM4SF1, TM7SF2, TM9SF4, TMA16, TMBIM1, TMC5, TMCO1, TMEM123, TMEM132A, TMEM156, TMEM40, TMEM41B, TMEM45A, TMEM53, TMEM9B, TMT1A, TNC, TNFAIP3, TNFAIP8, TNFRSF10B, TNFRSF21, TNIK, TNS3, TOB1, TOM1L1, TOP2A, TOP2B, TOPORS, TOR3A, TOX, TOX3, TP53, TP63, TPD52L1, TPM1, TPP1, TPP2, TPST1, TPTE, TPX2, TRAF3, TRAF5, TRAM1, TRAP1, TRAPPC11, TRAPPC2L, TRAPPC6A, TRHDE, TRIAP1, TRIB1, TRIM2, TRIM24, TRIM29, TRIM33, TRIM36, TRIM37, TRIM38, TRIM45, TRIM5, TRIO, TRIP6, TRMT13, TRMT61A, TRMU, TRPC1, TRPM2, TRPS1, TSFM, TSKU, TSPAN13, TSPAN15, TSPAN4, TSPAN5, TSPYL5, TST, TTBK2, TTC17, TTC3, TTC39A, TTC9, TTPAL, TUBA1A, TUBA4A, TUBD1, TUBGCP3, TWIST1, TXN2, TXNL4A, TYW2, U2SURP, UAP1, UBA3, UBE2L6, UBL3, UCP2, UFSP2, UGCG, UGDH, ULBP2, ULK1, UNG, UNKL, UPP1, UROS, USP25, USP27X, USP3, USP32, USP6, USP8, UST, UTP14A, VAMP3, VAMP4, VAPB, VAV3, VAX2, VCL, VDR, VEGFC, VOPP1, VPS41, VRK3, VSNL1, WASHC5, WDR33, WEE1, WFS1, WIPF1, WIPI1, WLS, WNK1, WNT3, WWC2, WWC3, WWOX, WWP2, WWTR1, XBP1, XPC, XPNPEP1, XRCC4, XYLT1, YAP1, YARS2, YBX2, YBX3, YEATS2, YKT6, YOD1, YTHDC1, ZBED2, ZBED5, ZBTB10, ZBTB18, ZCCHC2, ZFHX3, ZFP30, ZFP64, ZHX2, ZIC1, ZMIZ1, ZMYM2, ZMYND11, ZMYND8, ZNF107, ZNF112, ZNF124, ZNF133, ZNF175, ZNF217, ZNF22, ZNF226, ZNF239, ZNF253, ZNF32, ZNF33B, ZNF365, ZNF395, ZNF426, ZNF43, ZNF442, ZNF443, ZNF467, ZNF492, ZNF512B, ZNF516, ZNF532, ZNF556, ZNF652, ZNF665, ZNF682, ZNF688, ZNF83, ZNF93, ZNHIT6, ZPR1, ZSCAN16, ZSCAN18, ZW10

Column: bjc2013307x4.xls-GOanalysis_foldchenge_2-Gene_Symbol
Caption: Click here for additional data file
Genes (588): AASS, ABLIM1, ACO1, ACTN1, ADA, ADAM12, ADAM9, ADAMTS1, ADM, ADRB2, AGTR1, AHNAK, AHNAK2, AKR1C1, AKT1, ALCAM, ALDH1A3, ALDH5A1, ALOX15, ANK1, ANK3, ANKH, ANKRD7, ANO1, ANXA1, ANXA9, APAF1, AR, ARHGDIB, ARTN, ATP2A2, ATP2C1, ATP7B, ATR, ATRN, ATRX, BBS4, BCL10, BCL11A, BCL2, BCL2L11, BCL3, BCL6, BDNF, BICD1, BMI1, BMP2, BMP7, BNC1, BPTF, BRCA2, BTG2, C1GALT1, CA2, CADM1, CAPG, CAPN2, CARD10, CASP3, CAV1, CAV2, CAVIN1, CBFA2T3, CBX6, CCDC88A, CCHCR1, CCN1, CD44, CDC42, CDH1, CDH12, CDH2, CDH6, CDH8, CDK5, CDK6, CDYL, CEBPA, CENPE, CENPF, CENPI, CEP57, CHST11, CILK1, CKB, CLCA2, CLDN3, CLDN4, CLDN7, CLIC4, CLN5, CLSTN1, CLU, COL17A1, COL2A1, COL5A1, COL7A1, CPAP, CRABP2, CREBBP, CREM, CRIM1, CRISPLD2, CSDE1, CSPG5, CSRP2, CST6, CTNNA1, CTNNBIP1, CTNND1, CTNND2, CXCL12, CXCL8, CXCR4, CYBA, CYFIP2, CYP26B1, DAB2, DACH1, DACT1, DBN1, DCLK1, DHCR24, DHCR7, DIAPH2, DKK1, DKK3, DLC1, DLG1, DLX2, DLX4, DMC1, DMD, DNASE2, DNM1L, DNMT3A, DNMT3B, DOP1B, DPYSL3, DSC2, DSC3, DSCAM, DSG2, DSG3, DST, DYNC2H1, DZIP1, EDNRA, EFHD1, EFNB1, EGFR, EGR1, EHF, ELF3, ELK3, EMP1, ENC1, ENPEP, ENPP1, EP300, EPHA2, ERAP1, ERBB2, ERBB3, ERBB4, ERC1, ERCC1, ERCC5, EREG, ETS2, EVL, EXT1, EXT2, EYA2, EZR, F2R, FAS, FAT1, FAT2, FAT4, FBN2, FERMT1, FEZ1, FGD6, FGF13, FGF18, FGFR1, FHL1, FHL2, FKBP1A, FLI1, FLNA, FLNB, FLT3, FOXA1, FOXA2, FOXE1, FOXF2, FOXL2, FOXO1, FSCN1, FST, FUT8, FXYD5, FYN, FZD2, FZD6, FZD7, G6PD, GAA, GAL, GATA3, GCH1, GFRA1, GJA1, GJB3, GJB5, GLMN, GLRX2, GMCL1, GPC4, GPNMB, GPX1, GPX3, GREM1, GSDME, GSTM3, GSTP1, GTF2F2, H1-1, H1-10, H2AC17, H2AC25, H2AJ, H2BC21, H2BC5, H4C11, HCLS1, HDAC9, HES1, HEY1, HFE, HIKESHI, HLA-DRB1, HMGA2, HMGN1, HMGN5, HOOK1, HOPX, HOXA1, HOXA10, HOXA11, HOXB6, HOXC10, HOXD10, HOXD11, HRAS, HTR2C, HTT, ICAM2, ICAM3, ICMT, ID1, ID2, ID4, IFI16, IFT52, IGF2BP2, IGF2BP3, IL11, IL18, IL1B, IL1RAP, IL6R, INHA, INHBA, INHBB, IPO5, IPO7, IRX4, IRX5, ITGA2, ITGA3, ITGA6, ITGB4, JAG1, JAG2, JRKL, JUNB, JUND, KAT8, KCNJ8, KIF5C, KIFAP3, KLF4, KLF5, KLF7, KLF9, KLK5, KRT14, KRT15, KRT17, KRT18, KRT5, KRT6A, KRT6B, KRT9, L1CAM, LAMA2, LAMA3, LAMB1, LAMB3, LAMC2, LBH, LCP1, LEF1, LGALS1, LGALS3, LHX6, LIG1, LIMA1, LIN7A, LOX, LPXN, LRP2, LRP4, LYN, MACROH2A1, MAFB, MAFF, MALT1, MAN2A1, MAP7, MAPT, MATK, MB, MBD2, MCOLN3, MDM2, MECOM, MED13, MED17, MEST, MET, METRN, MFN2, MGP, MID1, MITF, MLLT3, MLPH, MMP13, MMP14, MMP2, MMP9, MNX1, MPPED2, MPZL2, MSN, MST1R, MSX2, MTMR2, MYB, MYH9, MYLIP, MYO6, MZT2B, NAIP, NAP1L2, NAP1L3, NCAPD2, NDE1, NECTIN3, NEFL, NF1, NHERF1, NHLH2, NINJ1, NOTCH2, NPHP4, NPTX1, NR2F2, NR4A2, NR5A2, NRAS, NRCAM, NRG1, NRXN3, NTRK2, NUP98, NXN, OBSL1, OCLN, ODC1, OLFM1, ONECUT1, OSGIN1, OSR2, P3H4, PAK1, PAPSS1, PARD3, PARD6B, PARVA, PBX1, PBX2, PBX3, PCBD1, PCDH7, PCDH8, PCDH9, PCDHA2, PCDHA6, PCDHB8, PCGF2, PCM1, PCP4, PCSK5, PDCD4, PDGFA, PDGFC, PDPN, PEG10, PEX14, PHYH, PITX2, PKP1, PKP2, PLAC1, PLPP3, PLXNA1, PLXNA2, PLXND1, PMP22, POFUT1, POGZ, POLR2J, POMT1, POU2F3, PPP2R2B, PPP3CA, PRDX2, PRKAR1A, PRKCA, PRKCI, PRLR, PRNP, PRPF6, PRPS1, PTGS2, PTHLH, PTN, PTP4A1, PTPRZ1, PTS, PVR, PXN, PYGO1, QKI, QPRT, RAB26, RAC2, RAI2, RANBP17, RANBP9, RAPGEF5, RB1CC1, RCAN3, RDX, RET, RHOB, RHOH, RND1, RNF103, ROBO1, RPS6KA3, RRM1, RUNX1, S100A13, S100A6, SCEL, SDCBP, SDHA, SECTM1, SELENOP, SEMA3A, SEMA3F, SEMA4C, SEMA5A, SEMA6A, SERPINE2, SFN, SFXN3, SGCB, SGCE, SGCG, SH2B3, SH3BGR, SHROOM2, SHTN1, SIK1, SLC12A2, SLC2A1, SLC7A8, SLCO4C1, SLIT1, SLIT2, SMAD3, SMAD4, SMARCA1, SMC4, SMN1, SNAI2, SNAPC5, SNCA, SNUPN, SORT1, SOX11, SOX15, SOX4, SOX9, SPDEF, SPRR1A, SPRR1B, SPRY2, STK4, STS, SURF1, SWAP70, SYCP2, SYT1, TAF11, TAP2, TAX1BP3, TBX2, TBX3, TCF12, TCF25, TEAD1, TEAD4, TERF1, TGFA, TGFB2, TGFBR2, TGS1, THBD, THBS1, TIMP1, TIMP3, TLE2, TLE3, TLL2, TNC, TNS3, TOP2A, TOP2B, TP53, TP63, TPM1, TPP1, TRIP6, TRPS1, TSPAN4, TSPYL5, TUBA1A, TUBA4A, TUBD1, TWIST1, TXNL4A, UGCG, UGDH, ULK1, USP8, VAMP3, VAV3, VAX2, VCL, VDR, VEGFC, WFS1, WIPF1, WNT3, WWTR1, YBX3, ZIC1, ZMIZ1, ZNF22, ZW10
